Paper: PMC9477683
Source: Rummagene, which extracts columns of genes from supplementary tables. Genes are given as human symbols even where the study used another organism, and not in the table's order.

Column: WJCC-10-9207.nxml--Unnamed_0
Caption: system, separately for cardiac arrhythmia classes for with/without feature selection, is shown in Tables 5-**7**  Sensitivity of detection of the proposed system by cardiac arrhythmia classesC1C2C3C4C5C6C7C8Average sensitivity
Genes (6): C2 C3 C4A C5 C6 C7
